Paper: PMC3170679
Gene lists read by software from the paper's tables and supplementary files (Rummagene). Names were converted to human gene symbols, whatever the organism studied; row order is not kept.

Column: v1.xml-Table_3-Down-regulated_Target
Genes (17): FRYL, SCARB2, DICER1, SSR1, FBXL3, EDIL3, TEX2, GART, TENT2, ABHD17B, CXCR4, RNF103, RIPK2, BIRC6, SESTD1, CDKN1B, SLAIN1
